Source: Rummagene, which extracts columns of genes from supplementary tables. Genes are given as human symbols even where the study used another organism, and not in the table's order.

Genes (7): B3GAT2 DMC1 FRMPD3 POLR1G LY6H NR6A1 TLE2
Column: JO2021-6653247.nxml--Genes
Caption: multivariate Cox regression analysis, and nine genes were screened to construct the risk signature (**Table 1**)  Results of the nine key genes in the multivariable Cox regression analysisB3GAT2CD3EAPDMC1FRMPD3LINC01224LINC02068LY6HNR6A1TLE2

Paper: PMC7960070
